Gene lists read by software from the paper's tables and supplementary files (Rummagene). Names were converted to human gene symbols, whatever the organism studied; row order is not kept.

Genes (19): PBRM1, MYC, BRAF, ARID1A, BRCA2, FGFR1, PALB2, PRSS1, SMAD4, ATM, TGFBR2, NF1, BRCA1, GNAS, AKT2, KRAS, TP53, GATA6, CDKN2A
Column: NIHMS1707134-supplement-Source_Data_Supplementary_Figure_2.xlsx-SourceData_SuppFig2a-gene

Genes (5): SST, PVALB, LHX6, VIP, ADARB2
Column: NIHMS1707134-supplement-Source_Data_Figure_3.xlsx-SourceData_Fig3c_Bottom-CellType_Signature

Paper: PMC8678206
